Paper: PMC4671149
Gene lists read by software from the paper's tables and supplementary files (Rummagene). Names were converted to human gene symbols, whatever the organism studied; row order is not kept.

Column: srep17898-s1.xls-Bovine-Table_S1_Spreadsheet_1_Expression_levels_of_imprinted_genes_in_bovine_in_vivo_oocytes_and_pre-implantation_embryos; srep17898-s1.xls-Human-Table_S1_Spreadsheet_2_Imprinting_status_and_levels_in_human_in_vitro_oocytes_and_embyros_for_genes_that_are_imprinted_in_the_bovine; srep17898-s1.xls-Mouse-Table_S1_Spreadsheet_3_Imprinting_status_and_levels_in_mouse_in_vivo_oocytes_and_embyros_for_genes_that_are_imprinted_in_the_bovine; srep17898-s1.xls-Pig-Table_S1_Spreadsheet_4_Imprinting_status_and_levels_in_pig_in_vivo_oocytes_and_embyros_for_genes_that_are_imprinted_in_the_bovine
Caption: Supplementary Table S1
Genes (16): ASCL2 CDKN1C DGAT1 DIRAS3 GNAS IGF2 IGF2R MEST NAP1L5 NNAT PEG10 PEG3 PHLDA2 PLAGL1 RTL1 SGCE

Column: srep17898-s5.xls-Sheet1-Table_S5_Primers_for_real_time_qRT-PCR; srep17898.nxml--Gene_symbol
Caption: Supplementary Table S5
Genes (5): CDKN1C GNAS MEST PHLDA2 PLAGL1

Column: srep17898-s4.xls-Table_S4_txt-Table_S4_The_names_parental_expression_patterns_and_chromosomal_locations_of_confirmed_imprinted_genes_in_cattle
Caption: Supplementary Table S4
Genes (20): ASCL2 CDKN1C DGAT1 DIRAS3 GNAS IGF2 IGF2R MAGEL2 MEST NAP1L5 NNAT PEG10 PEG3 PHLDA2 PLAGL1 RTL1 SGCE SNRPN TSSC4 USP29
